Gene lists read by software from the paper's tables and supplementary files (Rummagene). Names were converted to human gene symbols, whatever the organism studied; row order is not kept.

Genes (12): PTTG1 SPC24 IQGAP3 CBX2 CDC20 DTL TACC3 CIT CDCA5 CDKN2C CDC6 CENPM
Column: fmolb-08-676138.nxml--Gene_name
Caption: as follows: Risk score=∑n=112(coefficientn×expression of genen). The coefficients for each gene are given in **Table 3**  LASSO coefficients of genes in modelCITIQGAP3TACC3CDCA5CDC20PTTG1CBX2CDKN2CSPC24DTLCDC6CENPM

Paper: PMC8193735
